Source: Rummagene, which extracts columns of genes from supplementary tables. Genes are given as human symbols even where the study used another organism, and not in the table's order.

Genes (29): ACTB CCL2 CCL4 CD274 CD68 CD86 DDX60 GAPDH IFI27 IFI44 IFI44L IFI6 IFIT1 IL6 IRF9 IRX4 ISG15 MX1 MYL2 MYL7 NPPA NR2F2 OAS1 OAS2 OAS3 PARP14 PARP9 STAT1 TNNT2
Column: CPR-58-e13762-s008.docx-0-Genes

Paper: PMC11882745
